Source: Rummagene, which extracts columns of genes from supplementary tables. Genes are given as human symbols even where the study used another organism, and not in the table's order.

Genes (69): NDUFB9 GNAQ NDUFS2 NDUFB8 NDUFB7 BACE1 NDUFV1 CYCS PSEN2 NDUFA10 NDUFB6 ATP5F1B CACNA1F NDUFA1 GAPDH NDUFB1 COX6A1 UQCRH ATP5PD SNCA PPP3R1 NDUFB10 NDUFS8 NDUFA9 NDUFV2 UQCRQ UQCRC1 CDK5 PPP3CB NDUFS1 UQCRC2 NDUFA5 ATP5F1D NDUFA3 NDUFS6 NDUFB4 NDUFA2 UQCRFS1 PPP3CA ATP5F1E ATP5PO PLCB1 CALM1 LRP1 PPP3CC GSK3B COX5A ATP5F1C BAD NDUFA7 ATP5F1A MAPT CALM3 CACNA1C NDUFA8 NDUFS7 NDUFS3 COX4I1 NDUFC2 CAPN1 COX5B UQCRB ATP5PB ATP5PF NDUFAB1 CYC1 NDUFB3 NDUFS5 NDUFB5
Column: ALZ-20-2952-s003.xlsx-S7-ROSMAP_TMT-MS_LLVY_iN_GSEA-Table_S7_KEGG_pathways_of_proteins_associated_with_proteasome_activity_in_ROSMAP_iNs_and_leading_edge_proteins

Genes (59): NDUFA7 COX5B NDUFB6 ATP5F1C UCHL1 NDUFA2 NDUFA8 SEPTIN5 NDUFAB1 NDUFV1 SNCA NDUFB8 VDAC3 NDUFS1 UQCRC1 NDUFA9 NDUFS5 ATP5PB NDUFS6 NDUFB4 UQCRB NDUFB9 NDUFS8 ATP5PD COX6A1 UQCRFS1 NDUFC2 CYCS NDUFS7 NDUFA1 HTRA2 ATP5F1D NDUFB7 NDUFV2 VDAC2 NDUFB10 COX5A NDUFS3 VDAC1 NDUFB5 NDUFA3 SLC25A4 UQCRC2 UQCRQ NDUFA5 NDUFS2 NDUFA10 CYC1 SLC25A5 COX4I1 ATP5F1A NDUFB1 ATP5PF UQCRH NDUFB3 ATP5PO ATP5F1E ATP5F1B SLC25A6
Column: ALZ-20-2952-s003.xlsx-S7-ROSMAP_TMT-MS_LLVY_iN_GSEA-Unnamed_8

Genes (62): COX5B ATP5MF NDUFC2 ATP5F1B COX10 UQCRH ATP5F1E NDUFB8 ATP6V1B2 ATP6V1E1 ATP6V0C NDUFS1 ATP5MG ATP5PB NDUFA9 UQCRQ ATP5PO ATP5PD NDUFA1 COX17 NDUFB4 CYC1 NDUFV1 NDUFA7 NDUFA5 ATP6V0A1 NDUFA8 UQCRB NDUFB6 COX4I1 ATP5PF ATP6V1A ATP6V1G1 NDUFB9 NDUFA10 ATP6V1G2 ATP6V1C1 ATP5F1D NDUFB1 NDUFB10 NDUFB3 NDUFS2 NDUFV2 NDUFS8 NDUFS7 NDUFS3 ATP5F1A UQCRFS1 ATP5F1C ATP6V1D NDUFA3 COX5A ATP6V0D1 NDUFB7 NDUFB5 UQCRC2 COX6A1 NDUFAB1 ATP5ME UQCRC1 NDUFS6 ATP6V1H
Column: ALZ-20-2952-s003.xlsx-S7-ROSMAP_TMT-MS_LLVY_iN_GSEA-Unnamed_16

Genes (5): VSTM2L AMFR DNAJB14 SEC24D SRPRB
Column: ALZ-20-2952-s003.xlsx-S14-Summary-genes_of_interest-Table_S14_Lists_of_proteins_of_interest_in_this_study

Genes (22): STAU1 GTF2IRD1 PRR14 P2RX3 TXNRD1 FEM1A ATF6B GCLM PSMD14 CD99 PSAP RAD23A UBE2J1 ABHD2 ECD GCC1 IFT20 MEX3C RGPD5 ABCB1 ASNS PTPRN
Column: ALZ-20-2952-s003.xlsx-S14-Summary-genes_of_interest-Unnamed_1

Genes (9): MKKS PRKCI SLC27A1 UNK SLC41A3 MOCS1 UAP1 PAN3 PITPNB
Column: ALZ-20-2952-s003.xlsx-S14-Summary-genes_of_interest-Unnamed_2

Genes (290): SMAP2 NEFH ERI1 SLCO3A1 PIAS1 NUDT1 ANKRD46 FAR1 CIRSR NUMA1 GMPS AMER3 POGLUT3 SCG5 HERC1 PMF1 OARD1 POLR1D ARHGEF16 ZMYM2 VPS41 ZEB2 PCDHA6 CHD7 WNT7B ASAP3 MAP9 AGRN SLC45A4 CACYBP LARP1 DNAJC6 MTA1 RPAP2 ANXA7 NRDC RCOR2 NCAM2 TSPYL4 PAWR MAPK6 GOLGA5 CCDC184 RFXAP RNASEH2C NTHL1 SRSF9 B4GALNT1 GBF1 IFT57 UGDH PATZ1 CMSS1 VEZF1 DHPS ZNF618 UBTF SLC20A1 MTARC2 LGALS8 IFT54 PTBP1 AAMDC CENPH ADAM23 TXNIP CHGB ZNF260 ALS2 GFPT1 BAG2 RNF5 APC2 ZMYM3 CUX1 PEX5L SMARCC1 ZNF714 NCKAP5L GPR107 CTCF INSR ZNF462 RAVER2 CTDSPL2 ASXL3 NAP1L5 POLE3 NCAN TSPYL5 SYNE2 MSH6 PJA2 SCAF11 SLC7A5 ITPK1 NACAD CHD1L UNC5D EHMT2 STAU2 APBA1 KIAA0513 TAF7 EPS15 REEP1 DOK4 KIAA1549L DSC2 NSG2 UCHL1 SYNRG STAG2 AHNAK2 TPGS2 RPA1 BTBD10 RET BCL7C RPAP3 NELFCD NSD2 RFC1 TCAF1 TOPBP1 GNG5 RIDA ANKHD1 GPCPD1 GPRASP2 ANKRD52 SLC1A4 DCTPP1 ANP32E STMN4 HMGCR GTF2I CHKA FBXO7 DST TBC1D19 GOLM2 CTSD EPHX2 HIRIP3 DRAXIN MACO1 WDR76 MAGED2 DNAJC2 NARF DPCD ARFGEF3 ZC3H15 STMN3 USP28 SQLE FANCA TTC38 ARMCX2 DNAJA4 KLHL20 GOLGB1 NUB1 C1QTNF4 SERINC3 VRK1 SUV39H2 CRTAC1 LPIN1 PDCD4 FEM1B SORBS3 CAMK1D LIN54 PFAS BLVRB H3C1 BSCL2 XPOT SAMD1 CYB5R1 UROD PELO ABCB8 KLHL9 PBX2 PLEKHG1 HSPA8 RFX3 PTMA SHC2 FAM32A AGTPBP1 BDH2 ACHE PLD3 PM20D2 ACBD7 CASC3 CTH AKAP6 TMF1 PEX3 POLD3 DSN1 SPRYD7 ME1 DNAJB12 SAP30 DCK LRRC49 SRXN1 RCC2 POLD1 SHMT1 RTN4R MAP1A CHRNA4 TAF10 DEK RCAN1 BACC1 SCN2A STARD7 PALM3 PSMB7 NDRG4 DDRGK1 COLGALT2 CLIP3 EHMT1 GABRA3 MSH2 DNAJC18 KLHL22 USP33 TATDN1 CEP164 GOSR1 PCYT1A FSTL1 ZNF830 GPATCH1 CDKAL1 CUL7 IFFO1 TRIM44 SOBP RANBP2 ATP2C1 SLC3A2 RUFY3 GABRB3 NYAP1 DRG1 KCNAB1 POMP CELF5 SDE2 EED MLLT11 KDM3A CELF6 OSBP2 CLTB SLC25A25 ST7 BCAR1 CASP6 SYT4 KIF5A NOCT TMPO ALDH6A1 SEC14L1 DYNC1I1 ABCF3 VPS39 ZNF706 CEP170B DNAJA1 NHSL3 HINT1 NUDCD3 WWP1 APC MAPKAPK3 DNAJC9 PIP5K1A
Column: ALZ-20-2952-s003.xlsx-S14-Summary-genes_of_interest-Unnamed_3

Genes (1035): MEIS2 TPBG EPHA3 DPY19L1 SMUG1 ARMCX4 NUFIP2 BIRC6 ASF1A TONSL FANCI MMP24OS PXDC1 KIF1C TM2D3 POLRMT WHRN CCP110 TRIP11 ZDBF2 TIGD1 SH3BP5 OLFM1 ETV6 LXN PEG10 BRCA1 SORL1 ZNF136 PHF6 CCNB1 RIOX2 LRRC4C INPP4B PDE7A ANKZF1 TOX3 ZC3H3 DNMT1 SECISBP2L KCMF1 EFCAB7 OBSL1 ID1 DKK3 NAA20 CCNA2 FKBP8 RAB27B GLB1L2 CEP85 SRSF12 ABCB6 TCEAL7 FBXW11 AFF3 SOX5 JAK1 RNF122 IFRD1 PJA1 AAGAB KLF7 REPIN1 SOX12 CCPG1 OTX1 EEF2K TCF3 KIAA1143 TMEM242 KIF2C CAMLG TCEANC2 IDE SARAF ABHD18 CCNB2 KCTD9 TCF12 UBQLN1 C1orf174 JMJD7 RFXANK LRIG1 PSMC5 DPP6 VMP1 GGCX BEND3 GGNBP2 NME4 SYT2 BACH1 NUS1 MCM7 PWWP2B MIIP RAB11FIP4 ISLR2 CAND2 ENC1 DAB1 TRAPPC6A ARL16 FSAF1 S100A10 FOXP4 CDCA7L KMT2D LRP8 SPATA20 LHX2 LIG1 RUNDC1 TUT7 IGDCC3 AJM1 BICD1 IRS2 CALY RNF187 GRM3 GSR ZNF711 MFSD11 BTRC DACH1 PYGO1 CKS1B KHDRBS3 HTRA1 RACGAP1 CDC20 EAF1 PTN KCTD10 PDE4DIP CAMK1 MAP3K1 HSPH1 C18orf32 IRF2BPL LIAT1 TSEN54 BAG3 TENT4A TTK CHRNA5 AHI1 IQGAP2 PBX3 LZTS1 LRRC42 EIF5 BCAM RBMS1 CENPK UBE2J2 TCHP PSMA4 TK1 TXNDC16 FANCG EMILIN3 SGSM1 FHL1 ANAPC13 PSMB1 MCC PRR3 STRBP UNC45A PSMC4 KNOP1 UBR2 SELENON PPP1R12B TYMS ULBP2 ZNF141 RIT1 ZFP1 ATAD2 UBE2C SKIDA1 MSTO1 PAX6 GNE DNAJC16 NOL3 CCDC28B ELF2 PSMD8 NCAPD2 TEAD2 MAP3K20 HOOK2 GPATCH2 HSDL2 PSTPIP2 GINS3 DHX40 PLEKHH3 UBXN4 CACNA1A YPEL5 CHPF2 SPATA13 PIBF1 BBC3 ENDOG CRY1 AZI2 CKAP2 IMPACT C1orf52 TTC12 GABRG2 EFR3B RFC2 CHCHD5 STX3 DPP10 STK17A SPATA2L GINS4 PSMD2 APOL2 CSTPP1 HTATIP2 TSTD2 HELLS DACH2 NICN1 NPLOC4 ABCD1 DNMT3A TRIP13 GPAT4 TFDP2 GAS1 FBXL7 RAB11FIP3 CYGB INSIG2 SNX3 MTCL2 KLHDC10 ANKRD39 LRRFIP2 OLFM3 UBE2O ZNF664 ZWILCH AAMP HSF2 SPINT2 ODC1 EID2 GSTP1 UBE2T HUNK USP3 DNAJC14 MYLK UBL5 PDK2 ATF6 SENP2 TIPIN RBM11 FRMD3 ZSCAN29 KIAA0319 ANLN DNAJB1 ADRM1 KCTD3 CENPM INTU EIF2AK1 SLITRK1 FLNA MORF4L2 ERRFI1 SMARCA2 CHAF1B PHF1 MOAP1 NR1H2 FANCF RHBDD3 ALAS1 POLE4 MTARC1 SYBU SECISBP2 CLIC1 PLEKHO1 JPH4 P3H3 UBR3 CDC123 SHC1 CENPF PSMB6 PNMA2 MET CHIC2 RLIG1 CENPI TFE3 DOK1 DDX54 XPC WEE1 LOXL1 ZNF483 PSMD1 CEP104 TTYH1 SMC2 MND1 RPS6KC1 PSMB5 DHX37 PIR BLOC1S4 STK25 TBCA TNFAIP1 DNAJB2 DDX28 NPHP3 SNAPC3 SLC2A1 PNMA1 SNX17 ASPHD1 CDCA8 ZRANB1 NDC80 FANCD2 ABHD4 WLS RIC3 POLA1 RBPMS RHOQ ALPL SOX3 NEURL4 LRRC3 TST RNF7 BLOC1S3 OFD1 TCF7L2 CEP89 PDLIM1 UTP3 ZNF273 FTL RABAC1 SLC1A3 TRPT1 MELK SAMD4B ZYG11B ZNF526 TRAPPC14 SHC3 DUSP16 NR2F1 STAR PSMD4 NCAPH PLP1 EZH2 SLC7A1 MINDY1 ZNF521 FXR2 IFI27L2 IRS1 TTLL7 ZNHIT2 SREBF2 CEBPZOS MUTYH TMEM115 HMGCS1 ZNF423 MCM3 TRIM11 APBB1 RNASEH2B DUT CHMP2B PCNA PSMB2 CLU PSMC6 SLC1A6 VWA5A PUS10 PDE12 USP54 LAPTM4A FLNB COL2A1 HSPBAP1 RPUSD3 CBFA2T3 MAGED1 FAT4 PLK1 FAM53C MRFAP1 PSMD3 MCM2 P3H4 SKP2 SLC38A10 GPX3 GPBP1 BRF2 VGLL4 FAM219A PRKCB OSBPL10 CHP1 PRPS2 TRIM32 ITGA6 RTL8B CXXC5 SLC9A9 RMI2 HELZ PCSK2 HSPA6 SOX1 PRICKLE2 BRAT1 NCAPD3 BSDC1 TRIM37 ATXN10 SSNA1 NFAT5 AURKA NUF2 KIAA1217 TRAFD1 GPC4 TRPC4AP HMGCLL1 CKLF COPG1 USP16 AP5B1 PLEKHB2 ZNF699 MERTK PSMC1 PLS1 HMG20B SPC24 NR4A3 PPM1K STK11IP PLTP PHF10 VMA12 NHERF2 GINS1 ABHD3 C5orf15 INTS6L NAP1L2 PPIF SASS6 NXN TMUB2 PCYT1B LITAF SESN3 SAYSD1 MMP11 UHRF1 PLCB3 TIMELESS TOP3A MKI67 SPC25 ANKRD13C PNMA8A ACBD5 ECT2 BICD2 LGALS3 DYNC2I2 CPNE9 JAM2 SHROOM1 LIMD2 TNKS2 KIF22 MGAT5B GINS2 PROX1 NCAPG2 PRKCZ BAZ1A MCM5 C2CD4C TUSC2 SORT1 COCH TTC1 KRT77 RPP25L LHX1 DNAJC7 UTP20 NPTX1 RFC3 KLHL12 PYCR3 DSG2 MAP7D1 MINAR1 CDK14 RNF138 CHGA FKBP14 PSMA3 TMEM178A ANTXR1 ZNF536 ANXA2 PREPL HLA-A MAML1 PRIM1 MZT2B CENPU LMNA ATP23 VCP SHCBP1 ZBTB16 TMCO1 RAB40C ARAP3 ZNF358 PLEKHG5 TXNL1 TSR3 SQSTM1 ALDOA UBL7 WHR1 RUSC2 FAM241B SNX7 BLOC1S2 HSP90AB1 ATF3 STX4 NAP1L3 SPOUT1 RND2 PRKAR1A MICALL2 DNALI1 RNF14 SOX9 TRAF7 DPH6 STXBP6 SMOC1 VRK3 EFHD1 FBXW8 IRF2BP2 KIFC1 PSMD12 PBX1 DLGAP5 KCNAB2 GLRX3 SEMA3F PLEKHM3 CPNE7 CLK1 KDM4D SH3BP4 DNASE2 RNASEH2A MKRN1 LARP6 SLMAP SLC45A1 ZFAND6 DIMT1 TESK1 HSPA1B GDF15 MEST ZSWIM8 MAOB CCDC106 RIN1 PSMD13 KEAP1 FADD UBE2W NFATC2IP PSMB4 FBXO9 SHISA7 BUB1B CDC42SE1 NOTCH3 ZNF146 CDH8 FBN3 IP6K2 KIF1A LTBP1 CPNE2 MLLT3 CSRNP2 RNF10 GOLPH3L REXO2 CHURC1 XTBD1 RBM3 CWC25 FAM8A1 TOP2A SELENOK CRY2 MIPEP GCH1 SNX10 AKAP11 KCTD5 ST6GAL2 PHYHIP UBR4 PALLD FADS3 FAM184A NALF2 C14orf119 WNT8B ZNF593 IGFBPL1 TCTN3 DOHH CCSER2 DNAJC21 MCM6 ASB6 CEP350 RASSF4 RNF168 TNKS MCM4 POU3F2 CACNG7 SMURF1 TLNRD1 ZNF737 MATCAP2 PSRC1 TRIM59 CHAF1A NAA25 ULK3 ZFAND5 METTL2B RNASEL GLA IBTK LARP4 PSMD6 BBS4 SNAPC5 RPL22L1 NRXN3 ACTR8 NUSAP1 HELB MARCHF6 SKP1 ODF2L TMEM59 ACADVL UFD1 PARP4 LMO3 CTIF ZRANB3 LTV1 OTUD5 FAM13C ZNF555 DGKD IL17RD HERC2 MTHFD1 SLC1A5 CARD8 CHTF18 UNC5B NASP SINHCAF RIF1 KRT2 ARRDC3 LARP4B HERPUD1 ZBTB18 DNTTIP2 CHPF ZNF688 PAAF1 PIMREG HLA-C SEMA5B MIGA1 PSME4 NT5DC2 CCDC186 ITGA7 PHF2 BAZ2B PRIM2 ETNK2 TULP4 NYNRIN ERI3 SCG2 MGME1 SFXN5 AIF1L SELENBP1 SEMA7A CRIPT IRAK1 JUN RPS27A INF2 NCAPG TUBA4A ANKRD17 DYSF ACP6 ARMCX3 NFX1 UBE4B PNMA8C MIB1 GOLGA2 RNF13 ZNF768 SLC35A5 ZNF738 FILIP1 ZNF250 TACC3 SCUBE3 KIAA0232 SESN2 DHFR GPC1 MSN SOD1 NCOA4 RB1 PSMC2 KPNA2 POU4F1 MAGEF1 KNTC1 MAGEL2 SUGCT BBS10 KIFC3 ALKBH6 ANKRD40 CBX2 NQO1 MAD2L1 ZNHIT1 SPATS2L TAX1BP1 DIRAS2 CENPL SCPEP1 AURKB SHQ1 ZNF771 TMEM237 APPBP2 KIF20A PDE1A RHOBTB1 PSMD7 DHDDS ZBTB33 LMBRD2 PANK3 DSCC1 PSMA7 MT-CO2 CEP131 FNDC10 HECTD1 CLIC5 ZNF622 TAC1 F11R ZNF460 PLEKHA7 KCTD1 INCENP UBR7 SHKBP1 PLCB2 PRC1 ZSCAN26 AMOTL1 LSR DPY19L4 UQCC4 FPGS AKT1S1 GHITM ECPAS ZNF417 EMX2 AP5S1 MEA1 KHDRBS2 NSFL1C SH3D19 MAPK9 ANKMY2 DZIP3 UMAD1 PTGES3 LRRN1 KNL1 C1orf159 TTYH3 IGHMBP2 GET1 HSP90AA1 NATD1 RPTOR FGFR1OP2 CIP2A BNIP3 SERPINE2 DTX4 PI4K2A PPP2R2C KBTBD3 TMEM131L KIF15 CELF4 ZBTB12 PPP2R2B CRYBA1 MTHFD2 MAD2L2 PTPRU KCTD15 UBFD1 RITA1 AMOTL2 RHEB RRM2 WIPF3 PRKD3 PTOV1 LRCH3 TMEM259 ORC6 RAD18 PSMA1 KIF23 AKAP9 FDXR JMJD6 ZBTB9 MACROD1 GPRASP3 DNAJC5B ISYNA1 BCHE OVCA2 FDFT1 JOSD1 CDK5R2 RFC5 RNF146 MAN1C1 PPT2 RBL1 ZNF362 PSMD11 CUX2 ZBTB48 CHRAC1 FAM111B NALCN RAB36 PSMA5 AP3S2 FEN1 NUP42 PCMTD2 CMIP GPC2 SMC4 BEND7 POLE RNF115 MTMR4 PRTG POC5 ZNRD2 SIKE1 TTC3 NMT1 WDHD1 PBK TRO WFS1 QKI CLCC1 EML2 DNAJB4 BLM IREB2 RNF17 RTL8A GAMT MAP2K1 GRIA1 SLC7A3 STOX2 HJURP RNF181 SLITRK5 MSANTD3 PLAA PMS1 CASP2 SHC4 GMNN PSMA6 LRRC31 IQGAP3 ZFAND3 ZBTB39 NMNAT2 PSMC3 PTP4A3 SNX29 CTDSPL SPART EPHA4 TCF4 TGFBR1 GAL MAGED4 TSPYL1 SLC67A1 AMDHD2 CNN1 LMF1 CDCA5 TMEM67 EPHA7 PCDH19 PLS3 CHORDC1 RBIS SELENOS SPATS2 REX1BD GABARAPL1 C9orf40 FBXO30 SOX2 SSBP2 NGRN TSPAN6 LRRC1 PSMB3 WRAP53 GUSB SMARCD3 CACHD1 NOP53 TPX2 TBK1 POLE2 EDRF1 MAFG ZWINT ALDH16A1 PRRC2C CACNA1S KIF4A URM1 PRELID1 NEMP1 SPPL2B RAB39A EPHB4 PID1 CHEK1 ITGB8 CDK19 ZSWIM9
Column: ALZ-20-2952-s003.xlsx-S14-Summary-genes_of_interest-Unnamed_5

Genes (176): ATL2 RC3H1 CTSZ MTMR10 TAGLN2 ARHGAP12 EPCAM NUAK1 SRM TXLNG RIMOC1 LGI1 FURIN ZNF397 SNX15 SPON2 BTBD7 NUMB OSCP1 BABAM2 TNS1 CPOX OTULIN EPM2AIP1 CST3 H2BC1 CNOT8 ADCK1 VWA5B2 PCDHGC4 PHOX2B MRPL46 ARFGAP2 SUGP2 FECH SRPX DUSP6 PPA2 EID1 APLP2 ATG4A RBM18 TBC1D30 PSMD5 CBFB SNF8 CYP26A1 WASL KRT14 ABCA2 EEF1G ZDHHC6 SND1 VRTN CDV3 TADA2B GEN1 FAM168A BTF3L4 NPRL2 SPEN SDCBP EIF4ENIF1 ABCC10 RIOK1 ASIC4 WNK3 PCDHB14 MAST2 TANGO2 PDCD6IP BTAF1 ERCC6 MTMR3 DOCK5 DNAJB11 JARID2 TRAPPC2B NBR1 POFUT2 CES2 RNF145 UBE2G2 GREM2 ABRAXAS2 GSTM2 SPTLC2 COMT UBXN2A TMED10 SPRY4 OGDHL SPOCK3 CHSY1 L1TD1 SUCO OSGEPL1 TFDP1 CCSAP HPRT1 PKDCC SLC11A2 SLC35B2 MRTFB NTM SPOCK1 ELP5 PRKG2 SGCE ING3 GGH NAXE ETHE1 C2orf69 MAN2A1 LMF2 RDH14 BRWD3 AARS1 SDCCAG8 ANXA3 AGPAT1 COMMD3 NBEAL1 FOCAD MLF2 PABPC4 TMEM126A MUL1 MAP1S ZFYVE19 BCL9L NGEF ECEL1 PPIB POLG TSLIG1 LRTM3 AMD1 POLL IKZF4 TSSC4 METTL18 DIABLO LPL LMTK2 CDK2AP1 WDR82 RFTN1 PLSCR3 HYOU1 TMCC3 FOXO3B NUCB2 DNAJA3 PYROXD1 S100A13 OS9 MSANTD2 ASRGL1 EPG5 ZNF703 ARID5B INS CAMK2D DNAL1 LAMA5 EXT1 IST1 POLR1G HSPA9 FGD6 NCOA1 TRIM13 STT3A TANC1
Column: ALZ-20-2952-s003.xlsx-S14-Summary-genes_of_interest-Unnamed_6

Paper: PMC11032531
